Paper: PMC9893619
Gene lists read by software from the paper's tables and supplementary files (Rummagene). Names were converted to human gene symbols, whatever the organism studied; row order is not kept.

Column: 12870_2023_4089_MOESM1_ESM.docx-0-Gene
Caption: and DHAR activities as well as the relative expression levels of stress-related genes (Fig. S**1**)  Additional file 1: Table S1. Gene-specific primers sequences used in the present study. Fig. S1. The correlations between the ROS levels, MDA content, antioxidative enzyme activities, stress-relative gene expressions, H2S and MG contents, Gly I and Gly II activities and non-enzymatic antioxidants were determined by Spearman test. * indicates significant correlation at 0.05 level; ** indicates significant correlation at 0.01 level
Genes (6): APEX1, CAT, CNTN3, MT1A, MT2A, SOD1
